Paper: PMC12023685
Gene lists read by software from the paper's tables and supplementary files (Rummagene). Names were converted to human gene symbols, whatever the organism studied; row order is not kept.

Column: 12974_2025_Article_3452.nxml-Table_1-Antibody
Genes (9): GFAP CD74 PLIN3 PLIN2 PLIN1 SLC1A3 LAMP1 AQP4 CD4
